Paper: PMC10170152 (part 2 of 2)
Source: Rummagene, which extracts columns of genes from supplementary tables. Genes are given as human symbols even where the study used another organism, and not in the table's order.

Column: 41392_2023_1401_MOESM2_ESM.xls-Sheet1-Unnamed_7
Caption: which can be attributed to the tissue of origin and histological subtype18 (Supplementary Fig. **S2**)  Table S2. The signature module for each drug derived by WGCNA analysis
Genes (133): ACD, ACSF3, ADAT1, AMFR, ANKRD11, AP1G1, APRT, ARL2BP, ATMIN, ATP6V0D1, ATXN1L, BRD7, C16orf46, CBFB, CDK10, CENPN, CENPT, CFAP20, CFDP1, CHD9, CHMP1A, CHTF8, CIAO2B, CIAPIN1, CMC2, CMIP, CMTR2, CNEP1R1, CNOT1, COG4, COG8, COQ9, COX4I1, CSNK2A2, CTCF, CTRL, CTU2, CYB5B, DDX19A, DDX19B, DEF8, DHODH, DHX38, DNAJA2, DUS2, DYNC1LI2, E2F4, EDC4, EMC8, ENKD1, EXOSC6, FBXO31, FCSK, FHOD1, FTO, GABARAPL2, GAN, GCSH, GFOD2, GLG1, GOT2, HDIP1, HEATR3, HSBP1, HSDL1, IST1, KARS1, KATNB1, KLHDC4, LONP2, MBTPS1, MON1B, MPHOSPH6, MTHFSD, MTSS2, N4BP1, NAE1, NFATC3, NIP7, NOB1, NUDT21, NUP93, NUTF2, OGFOD1, PDF, PDP2, PDPR, PHAF1, PHKB, POLR2C, PRMT7, PSKH1, PSMD7, PSME3IP1, RANBP10, RFWD3, RNF166, RPGRIP1L, RSPRY1, SETD6, SF3B3, SIAH1, SLC7A6, SLC7A6OS, SNTB2, SPATA33, SPG7, TAF1C, TANGO6, TCF25, TENT4B, TERF2, TERF2IP, TMEM170A, TMEM208, TRAPPC2L, TXNL4B, USB1, USP10, UTP4, VAC14, VPS35, VPS4A, WDR59, WWOX, WWP2, ZC3H18, ZCCHC14, ZDHHC7, ZFP1, ZNF276, ZNF319, ZNF778

Column: 41392_2023_1401_MOESM2_ESM.xls-Sheet1-Etoposide
Caption: which can be attributed to the tissue of origin and histological subtype18 (Supplementary Fig. **S2**)  Table S2. The signature module for each drug derived by WGCNA analysis
Genes (940): ABCD1, ABCE1, ABTB1, ACAD10, ACAT2, ACBD4, ACRV1, ACSS2, ACTL6A, ACTR1B, ADAMTS13, ADCY6, ADHFE1, ADSS1, AFG2A, AHCTF1, AJM1, AK8, ALG10, ALG2, ANAPC7, ANKK1, ANKRA2, ANKRD24, ANKZF1, ANLN, ANP32A, ANP32E, API5, AQR, ARFGAP3, ARHGAP11A, ARHGAP11B, ARHGAP19, ARL6IP6, ARL8A, ARSA, ARSD, ASF1B, ASNSD1, ASPM, ATAD5, ATOSB, ATP6AP1, ATRAID, AUNIP, AURKA, BAIAP3, BARD1, BBC3, BBS12, BBS2, BCAS3, BCLAF3, BEAN1, BET1L, BIRC5, BLM, BRCA1, BRCA2, BRCC3, BRI3BP, BRIP1, BSDC1, BUB1, BUB1B, BUB3, BZW1, C12orf76, C18orf54, C19orf67, C1QTNF6, C1RL, C20orf202, C22orf23, C4orf46, C5AR1, C9orf40, CACFD1, CACNB3, CALCOCO1, CALCOCO2, CALML6, CASP2, CASTOR1, CATIP, CATSPERG, CBX4, CBX7, CCAR1, CCDC138, CCDC146, CCDC150, CCDC159, CCDC18, CCDC191, CCDC24, CCDC34, CCDC40, CCDC92, CCNA2, CCNB1, CCNB2, CCNE2, CCNF, CCP110, CCPG1, CCS, CCT6B, CCT8, CD63, CDC20, CDC25C, CDC27, CDC45, CDC5L, CDC6, CDC7, CDCA2, CDCA5, CDCA7, CDCA8, CDK1, CDK2, CDK4, CDKL3, CDKN3, CDNF, CDT1, CEACAM19, CEBPZ, CENPA, CENPE, CENPF, CENPH, CENPI, CENPK, CENPL, CENPO, CENPP, CENPQ, CENPU, CENPW, CEP128, CEP135, CEP152, CEP55, CEP76, CEP78, CEP83, CEP85, CFAP53, CFAP70, CFL1, CHAC2, CHAF1A, CHAF1B, CHMP1B, CHPF, CHPF2, CHTF18, CHUK, CIMAP1B, CIMAP1C, CIP2A, CIRSR, CIT, CKAP2, CKAP2L, CKAP5, CKS2, CLBA1, CLCNKA, CLN6, CLPB, CLSPN, CLSTN3, CLU, CNGA4, CNOT12, CNOT9, COA5, COPG1, COPS2, COPS4, COX11, CPAP, CPEB4, CPLANE2, CREB3L2, CREBRF, CRELD1, CRYL1, CST3, CSTF2, CTBS, CTDSPL2, CTPS1, CUL7, CUL9, CWF19L1, CYB5R1, DAZAP1, DBF4B, DBP, DBR1, DCK, DCUN1D3, DDIAS, DDX11, DDX23, DDX46, DDX55, DEK, DENND6B, DENR, DEPDC1, DEPDC1B, DHFR, DHRS12, DHX9, DIAPH3, DLGAP4, DLGAP5, DMGDH, DNA2, DNAAF1, DNAAF8, DNAJA1, DNAJB2, DNAJB9, DNAJC4, DNAJC9, DNAL4, DNASE2, DNHD1, DONSON, DORIP1, DPF1, DSN1, DTL, DTYMK, DUT, DYNC2I1, DYNC2LI1, E2F1, E2F2, E2F7, E2F8, ECHDC2, ECT2, EDEM2, EFCAB6, EFTUD2, EIF2AK3, EIF4E, ELMOD3, EME1, ENDOV, ENOPH1, ERCC6L, ERI1, ERICH2, ERLEC1, ERMAP, ERN1, ESCO2, ESPL1, EVI5L, EXD3, EXO1, EXOSC3, EXOSC9, EZH2, FAM111B, FAM174A, FAM227A, FAM228B, FAM229A, FAM234A, FANCA, FANCB, FANCD2, FANCG, FANCI, FARSB, FBXL17, FBXO5, FBXW4, FBXW8, FEN1, FH, FHIP1B, FICD, FIGNL1, FIRRM, FNDC11, FOXO4, FRAT1, FSBP, FURIN, FUS, G3BP1, GAA, GABARAPL1, GABPB1, GALNS, GCC1, GDF15, GEMIN6, GEMIN8, GEN1, GGT7, GHDC, GINS1, GINS2, GINS3, GINS4, GLB1, GLB1L, GLO1, GMNN, GMPS, GNPTG, GNS, GOLGA2, GOLGA6A, GOLGA6B, GOLGA6C, GOLGA6D, GOLGB1, GPATCH11, GPN3, GPR108, GPRC5C, GRN, GSTCD, GTF2IRD2, GTF2IRD2B, GTPBP8, GTSE1, H2AZ1, H3-4, H6PD, HAGH, HAT1, HAUS2, HAUS6, HAUS8, HBP1, HCFC1, HDAC11, HDAC5, HELLS, HJURP, HLCS, HMGB1, HMGB2, HMGCL, HMGN2, HMMR, HNRNPA2B1, HNRNPA3, HNRNPAB, HNRNPC, HNRNPD, HNRNPDL, HNRNPH1, HNRNPH3, HNRNPK, HNRNPL, HNRNPM, HNRNPR, HNRNPU, HPRT1, HROB, HS1BP3, HSD11B1L, HSD17B3, HSPA8, IDUA, IFITM10, IFT140, IFT43, IGIP, IGSF22, ILKAP, INCA1, INCENP, INO80B, INTS7, IPO11, IQSEC2, IQUB, ISOC1, ITGB1BP1, ITGB3BP, ITM2B, IZUMO4, JAK3, JUNB, JUND, KBTBD8, KCTD18, KCTD21, KDM5B, KDM6B, KHDRBS1, KHNYN, KIAA0319L, KIAA0513, KIF11, KIF14, KIF15, KIF18A, KIF18B, KIF20A, KIF20B, KIF22, KIF23, KIF24, KIF2C, KIF4A, KIFC1, KLC4, KLF9, KLHDC7B, KLHL24, KNL1, KNSTRN, KNTC1, KPNB1, KRCC1, LARP4, LASP1NB, LBR, LCA5L, LDHD, LEKR1, LHPP, LIG1, LIN54, LIN9, LMBR1L, LMF1, LMNB1, LMNTD2, LMOD1, LRP1, LRRC23, LRRC27, LRRC40, LRRC56, LRRC58, LRSAM1, LSM3, LSM6, LTBP3, LURAP1L, LYRM9, LZTS3, MAD2L1, MAN1B1, MAN2B1, MAN2B2, MAP1LC3B, MAPRE3, MATN1, MATR3, MBD5, MCM10, MCM2, MCM3, MCM4, MCM5, MCM6, MCM8, MCMBP, MELK, METAP2, MGAT4B, MIA2, MIB2, MIS18A, MKI67, MKNK2, MKRN1, MMAA, MMP19, MMP24OS, MND1, MNT, MOGS, MORN3, MPHOSPH9, MRPL11, MRPL3, MRPL35, MRPL39, MSH2, MSH6, MSRB2, MST1, MTFR2, MTHFR, MTREX, MXD4, MXRA8, MYBL2, MYCBPAP, MYL5, MYO15A, MYO15B, MYOM1, NAA15, NAA50, NABP2, NAF1, NAGLU, NASP, NAT10, NBR1, NCAPG, NCAPG2, NCAPH, NDC1, NDC80, NDUFB6, NEDD1, NEIL3, NEK2, NEMP1, NEURL2, NFE2L1, NIF3L1, NKPD1, NLN, NMRK1, NOL3, NOM1, NR1H2, NRF1, NSL1, NT5DC2, NTN5, NUCB1, NUF2, NUP107, NUP133, NUP160, NUP35, NUP37, NUP54, NUP98, NUSAP1, OCEL1, ODAD4, OGFOD2, OIP5, OPLAH, OR13J1, OR52B6, ORAI3, ORC1, ORC2, ORC6, OS9, OSCP1, OTUD1, P2RX4, PAICS, PAQR6, PARP1, PARP2, PARPBP, PASK, PAXIP1, PBK, PBXIP1, PCGF6, PCLAF, PCNA, PCSK4, PDS5B, PET100, PEX11G, PGAP6, PGM2, PGPEP1, PHETA1, PHF19, PHF21A, PHYKPL, PIERCE2, PIF1, PIGV, PIGZ, PIK3IP1, PINK1, PKMYT1, PLA2G4C, PLBD2, PLD3, PLEKHM1, PLK1, PLK4, PNPLA2, PNRC1, POFUT2, POLA1, POLA2, POLD1, POLD3, POLD4, POLE, POLL, POLQ, POLR2D, POLR3B, POLR3G, POMGNT1, PPAT, PPCS, PPIH, PPIL6, PPM1G, PPP1CC, PPP1R15A, PPP2R5B, PRC1, PRDX5, PRICKLE4, PRIM1, PRIM2, PRKDC, PRKN, PRPF19, PRPF38A, PRPF40A, PRPF40B, PRPS1, PRR11, PRSS27, PSAP, PSMA4, PSMC3, PSMC3IP, PSMD1, PSMD11, PSME3, PSRC1, PTBP1, PTGES3, PTMA, PTPRH, PTTG1, PXMP2, QTRT2, R3HDM1, R3HDM2, RAB24, RAB5B, RABL2A, RABL2B, RACGAP1, RAD18, RAD51, RAD51C, RAD54L, RAN, RASA4B, RBBP8, RBCK1, RBL1, RBM14, RBMX, RETREG2, RETREG3, RETSAT, RFC1, RFC3, RFC4, RFC5, RHBDF2, RIF1, RLIG1, RMI1, RNF103, RNF187, RNF215, RNF44, RNPEPL1, RPA2, RPAP3, RPE, RPP30, RRM1, RRM2, RRP15, RRP1B, RSPH14, RSPH3, RUFY4, RUMY1, RUMY2, RUMY4, RUSF1, SAAL1, SACK1D, SAE1, SAFB, SAPCD2, SART3, SASS6, SAT1, SCARB2, SCRN2, SEH1L, SEL1L, SEMA3B, SEMA4C, SENP1, SERBP1, SF1, SF3A3, SFPQ, SGO1, SGO2, SGSH, SH3BGR, SHCBP1, SHISA4, SIAE, SIDT2, SIL1, SIRT3, SKA1, SKA2, SKA3, SLC16A8, SLC24A1, SLC26A11, SLC27A1, SLC33A1, SLC39A13, SLC66A3, SLC67A1, SLF1, SMC1A, SMC2, SMC3, SMC4, SMC6, SMIM14, SMPD4, SMU1, SNRNP40, SNRNP48, SNRPA1, SNRPD1, SPAG4, SPAG5, SPATA1, SPATA20, SPATA25, SPC24, SPC25, SPDL1, SRRT, SRSF1, SRSF10, SRSF3, SRSF7, SSB, SSRP1, STAG1, STARD7, STIL, STIM1, STIP1, STK16, STKLD1, STMN1, STX5, SUZ12, SWT1, SYCE3, SYVN1, TACC3, TAF1A, TAF5, TARDBP, TBC1D10A, TBC1D17, TCERG1, TCF19, TCP11L2, TEDC2, TEFM, TFAM, THBS3, THOC1, TICRR, TIMELESS, TIMM8A, TIPIN, TK1, TK2, TLCD2, TLR5, TM2D1, TMBIM4, TMEM127, TMEM150A, TMEM178A, TMEM184B, TMEM187, TMEM205, TMEM219, TMEM232, TMEM234, TMEM254, TMEM53, TMEM59, TMEM63B, TMEM86A, TMEM8B, TMEM97, TMPO, TMUB2, TNXB, TOE1, TOLLIP, TOMM5, TOP2A, TOPBP1, TP53INP1, TP53INP2, TPCN1, TPP1, TPRKB, TPX2, TRA2B, TROAP, TSC22D3, TSLIG3B, TSPAN31, TTC17, TTC21A, TTC23L, TTF2, TTK, TTLL1, TTLL3, TUBA1B, TUBA1C, TUBB4B, TUBG1, TUBG2, TUBGCP4, TUT7, TXNDC11, TYMS, U2AF1, U2AF2, U2SURP, UBE2C, UBE2H, UBE2N, UBE2S, UBE2T, UBL4B, UBQLNL, UBTF, UCN, ULK1, UMPS, UNC50, UNG, URB2, USP1, USP14, USP37, USP39, UTP18, UTP20, UTP6, VBP1, VMAC, VPS37D, VPS39, VPS9D1, VWA5A, WBP1, WDCP, WDR26, WDR31, WDR36, WDR76, WDR93, WDTC1, WFS1, WIPI1, WNT2B, XPO1, XRCC2, XRCC5, YEATS4, YIPF1, YIPF2, YPEL2, YPEL3, YPEL5, YWHAQ, ZBTB22, ZBTB4, ZC3H6, ZCWPW2, ZDHHC1, ZDHHC24, ZFAND3, ZFPL1, ZFYVE1, ZGRF1, ZNF143, ZNF207, ZNF326, ZNF367, ZNF396, ZNF425, ZNF449, ZNF467, ZNF519, ZNF554, ZNF843, ZNF862, ZSWIM4, ZSWIM8, ZWILCH, ZWINT

Column: 41392_2023_1401_MOESM2_ESM.xls-Sheet1-Bleomycin
Caption: which can be attributed to the tissue of origin and histological subtype18 (Supplementary Fig. **S2**)  Table S2. The signature module for each drug derived by WGCNA analysis
Genes (150): ABHD14A, ACAA1, ACTR8, ALAS1, APEH, APPL1, ARIH2, ARL8B, ARPC4, ATRIP, ATXN7, BAP1, BRK1, BRPF1, C3orf62, CAPN7, CCDC12, CCDC174, CCDC51, CCDC66, CCDC71, CDC25A, CHCHD4, CLASP2, CNOT10, CRBN, CYB561D2, DALRD3, DCAF1, DENND6A, DHX30, DUSP7, DYNC1LI1, EAF1, EIF1B, ELP6, EMC3, EXOG, EXOSC7, FYCO1, GLT8D1, GNL3, GORASP1, HEMK1, HIGD1A, HYAL2, IFRD2, IP6K1, IP6K2, JAGN1, KCTD6, KIAA1143, KIF9, KLHL18, LARS2, LSM3, LZTFL1, MAPKAPK3, METTL6, MKRN2, MON1A, MRPS25, MTMR14, NCKIPSD, NDUFAF3, NEK4, NGLY1, NISCH, NKIRAS1, NME6, NPRL2, OGG1, OXNAD1, OXSM, OXSR1, PBRM1, PDCD6IP, PDE12, PDHB, PHF7, POC1A, PPP4R2, PRKAR2A, PSMD6, PTPN23, QRICH1, RAD54L2, RAF1, RASSF1, RBM5, RBM6, RBSN, RFT1, RHOA, RNF123, RPP14, RPUSD3, RRP9, SACM1L, SCAP, SEC13, SELENOK, SETD2, SETD5, SFMBT1, SHQ1, SLC25A20, SLC25A38, SLC26A6, SLMAP, SMARCC1, SNRK, SPCS1, SS18L2, STT3B, TADA3, TAMM41, TASOR, TATDN2, TCAIM, TEX264, THOC7, THUMPD3, TMA7, TMEM115, TMPPE, TOP2B, TRAIP, TRNT1, TSEN2, TUSC2, TWF2, UBA3, UBP1, UBXN4, ULK4, UQCC5, UQCRC1, USP19, USP4, VHL, WDR48, WDR6, WDR82, XYLB, ZDHHC3, ZNF35, ZNF445, ZNF589, ZNF852

Column: 41392_2023_1401_MOESM2_ESM.xls-Sheet1-Unnamed_10
Caption: which can be attributed to the tissue of origin and histological subtype18 (Supplementary Fig. **S2**)  Table S2. The signature module for each drug derived by WGCNA analysis
Genes (292): AARSD1, ABHD14B, ACP2, ACY1, ADPRM, AEN, AHCY, ALKBH7, ARHGAP35, ARL6IP4, ATIC, ATP5MC2, ATP5MK, ATP5PO, ATP7A, ATRX, BCS1L, BIRC6, BMPR2, BNIP1, BTF3, C15orf61, CAMLG, CCDC59, CCDC92, CCNB1IP1, CCNG1, CCT4, CFAP68, CHCHD1, CHCHD6, CLASP1, CLNS1A, CMC1, CMSS1, CNBP, COPS9, COX14, COX5A, COX5B, COX7A2L, COX7C, CSKMT, DDX21, DDX41, DDX50, DIMT1, DMAC1, DMPK, DNPH1, DPH5, DYRK1A, EBPL, EEF1A1, EEF1B2, EEF2, EIF2D, EIF2S2, EIF3D, EIF3E, EIF3F, EIF3H, EIF3L, EIF3M, EIF4B, ERCC4, EXOSC1, FAM161B, FAM162A, FAU, FBLN7, GARIN1A, GLRX3, GOLM2, GPATCH8, GSK3B, HIGD2A, HINT1, HMGA1, HNRNPA1, HNRNPA1L2, IGBP1, IMP3, IMP4, IMPDH2, KCNMB3, KGD4, KIDINS220, KLHL27, LARS1, LETMD1, LIAS, LRRC37A3, LTA4H, MAP3K2, MECR, MEGF8, METTL5, METTL8, MMS19, MPST, MRPL10, MRPL21, MRPL22, MRPL23, MRPL43, MRPL44, MRPL46, MRPS16, MRPS27, MRPS5, MRTFB, MTCL2, MTHFD1L, MTIF2, MYC, MYG1, MZT2A, MZT2B, NACA, NAP1L1, NCOA1, NDUFA10, NDUFAF2, NDUFS4, NDUFS5, NDUFV1, NHP2, NIFK, NOA1, NOAZFP, NOLC1, NOP16, NOP53, NOPCHAP1, NPM1, NPM3, NSA2, NUDCD2, OLA1, PABPC1, PCGF1, PDCD11, PER3, PFDN5, PLEKHG2, POLR1D, POLR1E, PPA1, PPRC1, PRELID1, PRR7, PTRHD1, RABGGTB, RACK1, RGS10, RPIA, RPL10, RPL10A, RPL11, RPL12, RPL13, RPL13A, RPL14, RPL15, RPL17, RPL18, RPL18A, RPL19, RPL21, RPL22, RPL22L1, RPL23, RPL23A, RPL24, RPL26, RPL26L1, RPL27, RPL27A, RPL28, RPL29, RPL3, RPL30, RPL31, RPL32, RPL34, RPL35, RPL35A, RPL36, RPL37, RPL37A, RPL38, RPL39, RPL4, RPL41, RPL5, RPL6, RPL7, RPL7A, RPLP0, RPLP1, RPLP2, RPS11, RPS12, RPS13, RPS14, RPS15, RPS15A, RPS16, RPS17, RPS18, RPS19, RPS2, RPS20, RPS21, RPS23, RPS24, RPS25, RPS26, RPS27, RPS27A, RPS27L, RPS28, RPS29, RPS3, RPS3A, RPS4X, RPS5, RPS6, RPS6KC1, RPS7, RPS8, RPS9, RPSA, RRP12, RSL24D1, SANBR, SCYL2, SECISBP2L, SF3B6, SFXN4, SLC25A26, SLC25A3, SLC25A5, SLC25A6, SLC27A5, SLX4, SLX9, SNRPD2, SNRPE, SNRPF, SON, SOS2, STOML2, STXBP5, SYNJ1, TAF4B, TAF9, TARBP2, TBCA, TFB2M, THAP4, THG1L, THOC3, TMA16, TMCO6, TMEM258, TOMM20, TOMM7, TP53BP1, TPT1, TRIAP1, TRIM65, TRMT112, TTLL7, UBR3, UBXN1, UCP3, UIMC1, UQCRH, UQCRQ, USP47, VDAC1, VDAC2, VPS51, WDR74, YBX1, ZMYM4, ZNF581, ZNF641, ZNF90, ZYG11B

Column: 41392_2023_1401_MOESM2_ESM.xls-Sheet1-5-FU
Caption: which can be attributed to the tissue of origin and histological subtype18 (Supplementary Fig. **S2**)  Table S2. The signature module for each drug derived by WGCNA analysis
Genes (256): AARSD1, ABHD14B, ACY1, ADPRM, AEN, ALKBH7, ARL6IP4, ATIC, ATP5MC2, ATP5PO, ATP7A, BCS1L, BIRC6, BMPR2, BNIP1, BTF3, C15orf61, CAMLG, CCDC59, CCNB1IP1, CCNG1, CCT4, CFAP68, CHCHD6, CLNS1A, CMC1, CMSS1, CNBP, COA6, COQ8A, COX14, COX5A, COX5B, COX7A2L, COX7C, CSKMT, DDX41, DIMT1, DMAC1, DNPH1, DPH5, DYRK1A, EEF1A1, EEF1B2, EEF2, EIF2D, EIF2S2, EIF3D, EIF3E, EIF3F, EIF3H, EIF3L, EIF3M, EIF4B, ERCC4, FAM162A, FAU, FKBP9, GARIN1A, GOLM2, GRK6, HIGD2A, HINT1, HMGA1, HNRNPA1, HNRNPA1L2, IGBP1, IMP3, IMP4, IMPDH2, KCNMB3, KGD4, LARS1, LETMD1, LIAS, LRRC37A3, LTA4H, LYRM4, MAP3K2, MECR, MEGF8, METTL5, MPST, MRPL10, MRPL22, MRPL23, MRPL44, MRPL46, MRPS27, MRPS5, MRTFB, MTHFD1L, MYC, MYG1, MZT2A, MZT2B, NACA, NAP1L1, NCOA1, NDUFA10, NDUFAF2, NDUFS4, NDUFS5, NDUFV1, NHP2, NIFK, NOA1, NOAZFP, NOP16, NOP53, NOPCHAP1, NPM1, NSA2, NT5C, NUDCD2, NUDT2, OLA1, OXA1L, PABPC1, PABPC3, PCGF1, PCYOX1, PFDN5, POLR1D, POLR1E, PPA1, PRELID1, PRMT1, PRR7, PTRHD1, RACK1, RGS10, RIPK1, RPL10, RPL10A, RPL11, RPL12, RPL13, RPL13A, RPL14, RPL15, RPL17, RPL18, RPL18A, RPL19, RPL21, RPL22, RPL22L1, RPL23, RPL23A, RPL24, RPL26, RPL26L1, RPL27, RPL27A, RPL28, RPL29, RPL3, RPL30, RPL31, RPL32, RPL34, RPL35, RPL35A, RPL36, RPL37, RPL37A, RPL38, RPL39, RPL4, RPL41, RPL5, RPL6, RPL7, RPL7A, RPLP0, RPLP1, RPLP2, RPS11, RPS12, RPS13, RPS14, RPS15, RPS15A, RPS16, RPS17, RPS18, RPS19, RPS2, RPS20, RPS21, RPS23, RPS24, RPS25, RPS26, RPS27, RPS27A, RPS27L, RPS28, RPS29, RPS3, RPS3A, RPS4X, RPS5, RPS6, RPS6KC1, RPS7, RPS8, RPS9, RPSA, RSL1D1, RSL24D1, SANBR, SCYL2, SECISBP2L, SF3B6, SLC25A26, SLC25A3, SLC25A5, SLC25A6, SLX4, SLX9, SMPD1, SNRPD2, SNRPE, SON, SOS2, SPATA24, STOML2, SYNJ1, TAF4B, TAF9, TBCA, THAP4, THG1L, THOC3, TMCO6, TMEM18, TMEM258, TOMM20, TP53BP1, TPT1, TRMT112, UBR3, UBXN1, UCP3, UIMC1, UQCRH, UQCRQ, VPS51, WDR74, YBX1, ZMYM4, ZNF581, ZNF641, ZNF90

Column: 41392_2023_1401_MOESM2_ESM.xls-Sheet1-JQ12
Caption: which can be attributed to the tissue of origin and histological subtype18 (Supplementary Fig. **S2**)  Table S2. The signature module for each drug derived by WGCNA analysis
Genes (137): ACD, ACSF3, ADAT1, AMFR, ANKRD11, AP1G1, APRT, ARL2BP, ATMIN, ATP6V0D1, ATXN1L, BRD7, C16orf46, CBFB, CCDC86, CDK10, CENPN, CENPT, CFAP20, CFDP1, CHMP1A, CHTF8, CIAO2B, CIAPIN1, CMC2, CMIP, CMTR2, CNEP1R1, CNOT1, COG4, COG8, COQ9, COX4I1, CSNK2A2, CTCF, CTRL, CTU2, CYB5B, DDX18, DDX19A, DDX19B, DEF8, DHODH, DHX38, DNAJA2, DUS2, DYNC1LI2, E2F4, EDC4, EIF3J, EMC8, ENKD1, EXOSC6, FBXO31, FCSK, FHOD1, FTO, GABARAPL2, GAN, GCSH, GFOD2, GLG1, GOT2, HDIP1, HEATR3, HSBP1, HSDL1, IST1, KARS1, KATNB1, KLHDC4, LONP2, MBTPS1, MON1B, MPHOSPH6, MTHFSD, MTSS2, N4BP1, NAE1, NFATC3, NIP7, NOB1, NOP58, NUCLEOLIN, NUDT21, NUP93, NUTF2, OGFOD1, PDF, PDP2, PDPR, PHAF1, PHKB, POLR2C, PRMT7, PSKH1, PSMD7, PSME3IP1, RANBP10, RFWD3, RNF166, RPGRIP1L, RSPRY1, SETD6, SF3B3, SIAH1, SLC38A7, SLC7A6, SLC7A6OS, SNTB2, SPATA33, SPG7, TAF1C, TANGO6, TCF25, TENT4B, TERF2, TERF2IP, TMEM170A, TMEM208, TRAPPC2L, TXNL4B, USB1, USP10, UTP4, VAC14, VPS35, VPS4A, WDR59, WWOX, WWP2, ZC3H18, ZCCHC14, ZDHHC7, ZFP1, ZNF276, ZNF778

Column: 41392_2023_1401_MOESM2_ESM.xls-Sheet1-Unnamed_13
Caption: which can be attributed to the tissue of origin and histological subtype18 (Supplementary Fig. **S2**)  Table S2. The signature module for each drug derived by WGCNA analysis
Genes (87): ALG1, ANKS3, ANTKMT, AXIN1, CAPN15, CIAO3, CLCN7, COQ7, CREBBP, DCTN5, DCTPP1, DECR2, DNAJA3, E4F1, EARS2, ECI1, EEF2KMT, EIF3C, EIF3CL, ELOB, FLYWCH2, GFER, GLYR1, GSPT1, HAGHL, HMOX2, IFT38, JMJD8, KCTD5, KNOP1, MCRIP2, METTL26, MGRN1, MLST8, MRPL28, MRPS34, MSRB1, NAGPA, NDUFAB1, NDUFB10, NPRL3, NTHL1, NUBP2, NUDT16L1, PAM16, PARN, PDPK1, PGP, PIGQ, PMM2, POLR3E, POLR3K, RAB40C, RHOT2, RNPS1, ROGDI, RPUSD1, RRN3, RSL1D1, SNRNP25, SPSB3, STUB1, TBC1D24, TBL3, TELO2, TFAP4, THOC6, TMEM186, TRAF7, TRAP1, TSC2, TSR3, TUFM, UBALD1, UBE2I, UBFD1, UBN1, UQCC4, UQCRC2, USP7, WDR24, XPO6, ZNF174, ZNF213, ZNF263, ZNF500, ZNF598

Column: 41392_2023_1401_MOESM1_ESM.docx-1-Gene_name
Caption: data (ln(IC50)) of 10 randomly chosen DNA-damaging agents with various putative targets (Supplementary Table **S1**)  Supplementary materials
Genes (7): C1QBP, EIF4A1, GEMIN4, MYBBP1A, NUP88, PELP1, UBE2G1

Column: 41392_2023_1401_MOESM1_ESM.docx-1-Gene_name_1
Caption: data (ln(IC50)) of 10 randomly chosen DNA-damaging agents with various putative targets (Supplementary Table **S1**)  Supplementary materials
Genes (7): DHX33, MRM3, PFAS, SCO1, TSR1, WRAP53, YWHAE

Column: 41392_2023_1401_MOESM1_ESM.docx-1-Gene_name_2
Caption: data (ln(IC50)) of 10 randomly chosen DNA-damaging agents with various putative targets (Supplementary Table **S1**)  Supplementary materials
Genes (7): ANKFY1, CRK, FXR2, METTL16, PRPF8, RPA1, TIMM22

Column: 41392_2023_1401_MOESM1_ESM.docx-3-Gene
Caption: data (ln(IC50)) of 10 randomly chosen DNA-damaging agents with various putative targets (Supplementary Table **S1**)  Supplementary materials
Genes (46): ADGRA2, AMER1, AR, ASXL2, ATM, ATRX, BRAF, BRCA2, BRIP1, CARD11, CBLB, CDK4, ELF3, EMSY, EOMES, ERBB2, FANCD2, FANCI, HNF1A, IRS1, KMT2A, KMT2D, KRAS, LATS2, MET, MGA, MSH6, MYH7, NCOR2, NOTCH1, NOTCH3, PIK3C2G, PIK3CD, PIK3R1, PPP2R1A, PRCC, PTPRD, PVR, RUNX1, SMAD3, SMAD4, SYK, TERT, TP53, UGT1A1, ZNF703

Column: 41392_2023_1401_MOESM1_ESM.docx-4-Genes
Caption: data (ln(IC50)) of 10 randomly chosen DNA-damaging agents with various putative targets (Supplementary Table **S1**)  Supplementary materials
Genes (8): C1QBP, DHX33, GAPDH, GEMIN4, NUP88, PELP1, TSR1, WRAP53

Column: 41392_2023_1401_MOESM1_ESM.docx-4-Genes_1
Caption: data (ln(IC50)) of 10 randomly chosen DNA-damaging agents with various putative targets (Supplementary Table **S1**)  Supplementary materials
Genes (8): C1QBP, DHX33, GEMIN4, NUP88, PELP1, RPL11, TSR1, WRAP53
